Paper: PMC12743588
Source: Rummagene, which extracts columns of genes from supplementary tables. Genes are given as human symbols even where the study used another organism, and not in the table's order.

Column: PRCA-20-e70023-s002.xlsx-Table_S5-GN
Genes (62): CD9 TKT JUP HAL EEF1A1 DCD ATRN F5 SERPINB12 PDCD6IP MAN2B2 H3-4 SCGB1D2 KLK7 PGAM4 ALOX12B C4BPA DSC1 SPRR2D MPO S100A9 ANPEP SPRR1B NCCRP1 S100A16 H4C1 ME1 HSPG2 CAPZB PNP HTRA1 SCGB2A2 DEFA3 KLK13 SERPINB4 H3C1 GDI1 DEFA1 KPRP ALDOA S100A7 SERPINI1 LORICRIN GOLM1 ECM1 VIM LYPD3 S100A8 MDH2 H3-5 PTN PRDX1 MCFD2 DSG1 NEFH CALR GANAB CANT1 AFM PFN1 H3-7 SPRR2B

Column: PRCA-20-e70023-s002.xlsx-Table_S9-Vesicle_biomarker_gene
Genes (63): VCL THBS1 LDHB GPI CFL1 RAB10 HSP90AA1 RAB14 ENO1 ANXA5 YWHAB YWHAZ ACTN4 CD44 FN1 C3 HLA-A CD63 TUBB4B HSPA5 GNB1 MSN HSPA8 ANXA1 PKM PPIA PGAM1 ALDOA EEF1A1 GDI2 ACTN1 TUBA1C ACTB LDHA LAMP1 ANXA2 ADAM10 PRDX1 EEF2 TKT A2M CD9 CAP1 TSG101 GAPDH GSN MYH9 RDX PRDX2 ALB MFGE8 GNAS GNB2 EIF4A1 PDCD6IP CLIC1 PGK1 RHOA TPI1 SDCBP EZR PFN1 YWHAE
